Paper: PMC4636226 (part 12 of 18)
Source: Rummagene, which extracts columns of genes from supplementary tables. Genes are given as human symbols even where the study used another organism, and not in the table's order.

Column: pone.0141171.s004.xls-Genes_UP_mRNA-Unnamed_1
Genes (1118): AAGAB, AARS1, ABCF2, ABI3, ABRACL, ACAA2, ACADM, ACAT1, ACOT8, ACSL5, ACSS1, ACTN4, ACTR2, ACTR3, ADA, ADAP1, ADD3, ADGRG1, ADISSP, AGK, AGTRAP, AHCY, AHCYL1, AHSA1, AIDA, AIFM1, AK2, AKR1A1, ALDH18A1, ALDOA, ALG1, ALG8, ALOX5AP, ANAPC11, ANAPC16, ANP32A, ANTKMT, ANXA2, ANXA4, ANXA5, ANXA6, AOAH, AP1S1, AP1S2, AP2B1, AP2M1, AP2S1, AP3S1, APEH, APMAP, APOBEC3C, APOBEC3G, APOL1, ARF3, ARL2, ARL5A, ARL6IP5, ARL6IP6, ARLN, ARMC6, ARPC1B, ARPC2, ARPC3, ARPC4, ARPC5, ARRB1, ARRDC3, ASAH1, ATG3, ATOX1, ATP2B4, ATP5F1C, ATP5F1E, ATP5MC1, ATP5MC2, ATP5MC3, ATP5MF, ATP5MK, ATP5PB, ATP5PD, ATP5PF, ATP6AP2, ATP6V0E1, ATP6V0E2, ATP6V1D, ATP6V1F, ATPAF1, AZI2, AZU1, BAG1, BANF1, BATF, BCL2, BCL2L1, BCL2L12, BCL2L13, BID, BIN1, BIN2, BLOC1S1, BLVRA, BOLA3, BORCS7, BRI3, BRK1, BSG, BST2, BTN3A2, BZW2, C12orf75, C12orf76, C19orf12, C19orf25, C1QBP, C1orf162, CALCOCO2, CALHM6, CALM3, CALR, CANX, CAP1, CAPG, CAPN1, CAPN2, CAPNS1, CARD16, CASP1, CASP4, CASP6, CAT, CBFB, CBR1, CBX1, CCDC107, CCDC167, CCDC32, CCDC85B, CCDC90B, CCT3, CCT5, CCT7, CD164, CD244, CD27, CD300A, CD320, CD38, CD3D, CD3E, CD3G, CD48, CD52, CD53, CD63, CD68, CD79B, CD81, CD8A, CD8B, CD8B2, CDC25B, CDC26, CDC42EP3, CDK2AP1, CDK2AP2, CDK4, CDKN1C, CERS2, CFAP298, CFAP97, CFDP1, CFL1, CFP, CHCHD10, CHCHD3, CHMP2A, CHMP4A, CHMP5, CHP1, CHST12, CHST2, CIAO2A, CISH, CITED4, CKLF, CKS1B, CKS2, CLIC3, CLNS1A, CLPP, CLPTM1L, CLSTN3, CMC1, CMC2, CMPK2, CMSS1, CMTM3, CNDP2, CNIH1, CNPY2, COA3, COA4, COA6, COA8, COG4, COMMD3, COMMD3-BMI1, COMMD4, COMMD8, COMT, COPB2, COPS6, COPS9, COTL1, COX11, COX16, COX5A, COX6A1, COX6B1, COX6C, COX7A2L, COX8A, CPNE3, CREB3, CRELD2, CRLS1, CRTAP, CSF1R, CSK, CSRP1, CST3, CST7, CSTB, CTSC, CTSD, CTSG, CTSH, CTSS, CTSW, CTSZ, CUEDC2, CUX1, CX3CR1, CXXC5, CYB561A3, CYB5A, CYB5R4, CYBA, CYC1, CYP4V2, DACT1, DAD1, DARS1, DBI, DBNL, DCAF11, DCAF13, DCPS, DCTPP1, DDOST, DDT, DDX60, DECR1, DEFA3, DEFA4, DEMA1, DENR, DERA, DEXI, DHFR, DHRS4, DHRS7, DMAC1, DNAJB11, DNAJC10, DNASE2, DNPH1, DPM2, DPP3, DPP4, DPY30, DRAP1, DSTN, DTX3L, DTYMK, DUSP1, DUSP22, DUSP23, DUT, DYNC1I2, DYNLL1, DYNLRB1, EAF2, EBNA1BP2, ECH1, ECHDC1, ECHS1, EFCAB14, EFHD2, EGLN1, EIF2AK2, EIF2S1, EIF2S2, EIF2S3, EIF3I, EIF4E3, EIF4EBP2, ELANE, ELF4, ENO1, ENY2, EPRS1, EPSTI1, ERAP1, ERAP2, ERP44, ETFA, ETFB, ETHE1, EXOSC1, EXOSC5, FABP5, FAM162A, FAM174C, FAM204A, FAM89B, FBXL8, FBXO6, FCER1G, FCGR3A, FCGR3B, FCN1, FCRL3, FCRL6, FDPS, FERMT3, FGFBP2, FGFR1OP2, FGL2, FGR, FH, FIBP, FKBP1A, FKBP2, FKBP3, FLI1, GABARAP, GALM, GALNT2, GAPDH, GBP1, GBP4, GDI2, GET3, GFUS, GGCT, GHDC, GHITM, GIMAP1, GIMAP2, GIMAP4, GIMAP6, GLIPR1, GLIPR2, GLRX, GLRX3, GLRX5, GMDS, GMFG, GMPR2, GNAI2, GNB2, GNG2, GNG5, GNLY, GNPDA1, GNPTAB, GNS, GOT2, GPI, GPR160, GPR171, GPX1, GRHPR, GRN, GSDMD, GSK3A, GSR, GSTK1, GSTO1, GSTP1, GTF3A, GTF3C6, GZMA, GZMB, GZMH, GZMK, GZMM, H1-0, H1-2, H2BC12, HACD4, HADH, HADHB, HAGH, HAUS1, HBA1, HBA2, HBG2, HCK, HCLS1, HCST, HDDC2, HDDC3, HDHD2, HDHD5, HELZ2, HERC5, HERC6, HEXB, HIGD1A, HIGD2A, HIKESHI, HINT2, HLA-C, HLA-DRB1, HLA-DRB5, HM13, HMGA1, HMGN4, HMOX1, HNRNPA2B1, HNRNPA3, HNRNPR, HOPX, HPF1, HPRT1, HPS3, HSD17B12, HSD17B4, HSP90B1, HTATIP2, IARS2, IDH2, IER3IP1, IFI16, IFI27, IFI27L2, IFI30, IFI35, IFI44, IFI44L, IFI6, IFIH1, IFIT1, IFIT3, IFIT5, IFITM1, IFITM2, IFITM3, IFNGR2, IFT25, IGBP1, IGLL5, IL10RB, IL12RB1, IL2RA, IL2RB, IL2RG, ILK, IMPDH2, ING4, IPO4, IQGAP1, IRF2, IRF7, ISG15, ISG20, ISOC2, ITGAM, ITGB1, ITGB1BP1, ITGB2, ITGB7, ITM2C, ITPA, JCHAIN, JPT1, KARS1, KDELR1, KDELR2, KIAA0040, KIAA0930, KIAA2013, KLF10, KLF6, KLRD1, KLRF1, KLRG1, KLRK1, KRCC1, KRT1, KRTCAP2, LAG3, LAMP2, LAMP3, LAMTOR2, LAP3, LARS1, LASP1, LGALS1, LGALS3, LGALS3BP, LGALS9, LIMS1, LIPA, LMAN1, LMAN2, LPAR6, LPCAT1, LPXN, LRP10, LRRC61, LSM10, LTA4H, LY6E, LY75, LYN, LYPLA1, LYPLA2, LYRM1, LYZ, M6PR, MACROH2A1, MAD2L1, MAL, MAN1A1, MAPK1, MAPK9, MAPKAPK3, MARK2, MATK, MCM3, MCM4, MCTS1, MDFIC, MDH1, ME2, MEA1, METTL5, MFHAS1, MFSD1, MGST3, MICOS10, MITD1, MLEC, MNAT1, MPDU1, MPO, MPV17, MRPL11, MRPL14, MRPL21, MRPL24, MRPL34, MRPL36, MRPL37, MRPL48, MRPL51, MRPL52, MRPS11, MRPS15, MRPS31, MRPS33, MS4A7, MSRB1, MT1F, MT1X, MT2A, MTCH2, MTHFD1, MVP, MX1, MX2, MYB, MYCBP, MYD88, MYDGF, MYL12A, MYL12B, MYL6, MYO1F, MZB1, NAA38, NABP2, NADK, NASP, NAXE, NBDY, NCAPD2, NCKAP1L, NDUFA1, NDUFA10, NDUFA11, NDUFA12, NDUFA2, NDUFA8, NDUFAF2, NDUFAF3, NDUFB1, NDUFB10, NDUFB2, NDUFB3, NDUFB5, NDUFB6, NDUFB7, NDUFB9, NDUFS6, NDUFS7, NEDD8, NEK7, NGLY1, NHERF1, NHP2, NICOL1, NIT2, NKG7, NME1, NME1-NME2, NME2, NMI, NMRAL1, NNT, NOP10, NPC2, NPDC1, NPTN, NQO2, NRDC, NSMCE1, NT5C3A, NT5DC1, NTPCR, NUCB1, NUCB2, NUDT1, NUDT2, NUDT22, NUDT5, NUTF2, OAS1, OAS2, OAS3, OASL, OAZ1, OAZ2, OGDH, OLA1, ORC4, ORMDL2, OSTC, OSTF1, OSTM1, OXCT1, P2RX5, P4HB, PA2G4, PAFAH1B3, PAICS, PAPSS1, PARK7, PARP1, PARP12, PARP16, PARP4, PARP9, PARVB, PCED1B, PCK2, PCMT1, PCNA, PDAP1, PDCD10, PDCD2, PDCD5, PDCD6, PDE6D, PDHA1, PDIA3, PDIA4, PDIA6, PDLIM1, PDLIM2, PDS5A, PDXK, PEA15, PEF1, PEPD, PFDN4, PFKP, PGAM1, PGAM5, PGD, PGLS, PHB1, PHF11, PHPT1, PIGK, PIGP, PIGY, PIK3AP1, PIM1, PIN1, PIP4K2A, PITPNA, PKM, PLAAT4, PLAC8, PLEK, PLEKHF2, PLEKHJ1, PLGRKT, PLPBP, PLSCR1, PLSCR3, PMAIP1, PMVK, PNKD, PNP, POC1B, POLR2F, POLR2G, POLR2L, PPA1, PPA2, PPIA, PPIB, PPID, PPIH, PPM1G, PPP1CA, PPP1R14B, PPP2R5D, PPT1, PRAF2, PRCP, PRDM1, PRDX1, PRDX3, PRDX4, PRDX5, PRDX6, PREB, PRELID1, PRF1, PRKACA, PRKAG1, PRMT1, PRMT5, PRPS2, PRPSAP1, PRR13, PRR5, PRR5L, PRSS23, PRTN3, PSAP, PSENEN, PSMA2, PSMA4, PSMA5, PSMA6, PSMB10, PSMB6, PSMC5, PSMD13, PSMD14, PSMD4, PSMD8, PSMD9, PSME1, PSME2, PSMF1, PTEN, PTGER2, PTMS, PTP4A2, PTPA, PTPN18, PTPN22, PTPN9, PTPRCAP, PTTG1, PYCARD, PYHIN1, QDPR, RAB10, RAB11A, RAB27A, RAB29, RAB37, RAC2, RALB, RALBP1, RB1, RBBP7, RBCK1, RBIS, RBX1, RCC1, RDH11, RECQL, REEP5, RER1, RFC4, RGS19, RGS3, RHOA, RHOB, RHOC, RHOT1, RIGI, RNASEH2B, RNASEH2C, RNF167, RNF181, RNF187, RNPEP, ROMO1, RPA1, RPA2, RPL22L1, RPN1, RPN2, RPS27L, RPS6KA1, RPUSD3, RRAGC, RRAS, RRM2, RSAD2, RTF2, RTN3, RUVBL1, RUVBL2, S100A10, S100A11, S100A4, S100A6, S100A8, S100A9, SAE1, SAMD3, SAMD9, SAMD9L, SAMHD1, SCP2, SDF2L1, SDHAF3, SDHC, SDHD, SEC11A, SEC11C, SEC61A1, SEC61B, SEC61G, SELENOF, SELENOH, SELENOS, SEM1, SEPTIN2, SEPTIN7, SERF2, SERGEF, SERPINA1, SERPINB1, SERPINB6, SET, SETD3, SFT2D1, SH2D3C, SH3BGRL, SH3BGRL3, SH3BP1, SH3BP5, SHFL, SHISA5, SHMT2, SIGMAR1, SIRPG, SIRT2, SIT1, SKA2, SLAMF6, SLAMF7, SLC25A11, SLC25A20, SLC25A46, SLC35A4, SLC35B2, SLC35D2, SLC38A10, SLC39A1, SLC39A8, SLC40A1, SLC46A3, SLC50A1, SLC66A3, SLX9, SMIM11, SMIM20, SMIM29, SMIM30, SMS, SNAP23, SNAP29, SNAPIN, SNF8, SNRNP25, SNX15, SNX17, SNX3, SNX32, SNX6, SOCS2, SP100, SP110, SP140, SPATS2L, SPCS1, SPCS2, SPG21, SPI1, SPN, SPON2, SQOR, SRI, SRM, SSBP1, SSNA1, SSR1, SSR3, SSRP1, STARD3NL, STAT1, STAT2, STIP1, STK16, STMN1, STN1, STOM, STOML2, STRADB, STT3A, STX11, STX8, SUB1, SUCLG1, SUGT1, SYNGR2, SYTL3, TADA3, TAF12, TAGLN2, TALDO1, TAPBPL, TATDN1, TAX1BP3, TBCA, TBCB, TBX21, TCEA1, TCEAL8, TCL1A, TCTA, TESC, TEX264, TFDP1, THEMIS, THOC7, TIGIT, TIMM13, TIMM8B, TIMMDC1, TIMP1, TLN1, TM7SF3, TMBIM4, TMED3, TMED9, TMEM101, TMEM106C, TMEM126B, TMEM141, TMEM147, TMEM160, TMEM218, TMEM230, TMEM250, TMEM256, TMEM258, TMEM35B, TMEM59, TMOD3, TMX1, TNFSF10, TNFSF12, TOR2A, TOR3A, TPD52L2, TPM3, TPP1, TPRKB, TPST2, TRADD, TRAFD1, TRANK1, TRAPPC1, TRAPPC3, TRAPPC5, TREX1, TRIM14, TRIM22, TRIM35, TRIM69, TRMT112, TSC22D4, TSLIG1, TSPAN17, TSPAN31, TTC1, TTC38, TUBA1B, TWF2, TXN, TXN2, TXNDC12, TXNDC15, TXNDC17, TXNDC5, TXNL1, TXNL4A, TYMP, TYROBP, UBA3, UBB, UBE2E1, UBE2J1, UBE2L3, UBE2L6, UBE2V1, UBE2V2, UBL5, UBL7, UBQLN2, UBR7, UCHL3, UCHL5, UFC1, UFD1, UGCG, UGP2, UNC45A, UNC93B1, UPP1, UQCC2, UQCR10, UQCRC1, UQCRH, UQCRQ, USB1, USO1, USP18, VAMP5, VAMP8, VASP, VAT1, VDAC1, VIM, VKORC1, VMP1, VPS26B, VPS26C, VPS35, VPS35L, VPS36, VPS72, VSIR, VTI1B, WARS1, WASHC3, WBP1L, WDR1, WDR77, WDR83OS, WRNIP1, XAF1, XBP1, XPOT, XRCC1, XRCC5, XTBD1, YBX3, YIF1A, YIF1B, YIPF1, YWHAH, YWHAQ, ZBP1, ZDHHC2, ZFAND1, ZMAT5, ZNF277, ZNF524, ZNF585A, ZNHIT1, ZSWIM7, ZYX

Column: pone.0141171.s004.xls-Genes_UP_mRNA-Unnamed_2
Genes (652): AAK1, ABCA2, ABCA7, ABCD4, ABCF3, ABR, ACADVL, ACAP1, ACAP3, ACIN1, ACOT9, AFF1, AHCTF1, AKAP8, AKAP8L, AKNA, AMPD2, ANAPC2, ANKHD1, ANKLE2, ANKMY1, ANKRD11, ANKRD12, ANKRD13D, ANKZF1, ANO9, AP1G1, AP1G2, AP5Z1, APOL6, ARAP2, ARFGAP1, ARGLU1, ARHGEF1, ARHGEF18, ARHGEF7, ARID4B, ARID5A, ARIH1, ARK2N, ARRDC2, ARSA, ASNS, ASXL1, ATG16L1, ATG16L2, ATG4D, ATG9A, ATOSA, ATP13A1, ATP2A2, ATXN7, BAG3, BAZ1A, BBS2, BCL3, BCL9L, BICDL1, BICRA, BIRC3, BLTP1, BMAL1, BPTF, BRD1, BRD4, BRD9, BTN2A1, BTN3A1, C11orf21, C1orf52, CACTIN, CAMTA2, CAPN10, CAPN15, CARMIL2, CARS2, CASC3, CASP8, CBLB, CBX4, CCAR1, CCDC159, CCDC82, CCDC88B, CCDC88C, CCNL1, CCNL2, CCNT1, CCNT2, CD84, CDC16, CDC42SE1, CDK10, CDK11A, CDK12, CDK16, CDK5RAP1, CDK5RAP3, CDK9, CDKN1C, CELF1, CENPT, CHD1, CHD2, CHD3, CHD8, CHERP, CHFR, CHKB, CIC, CIZ1, CLASRP, CLC, CLCN7, CLDND1, CLEC2D, CLIP1, CLK1, CLK3, CLK4, CMPK2, CMTR1, CNTRL, COG1, COLGALT1, COPG1, CORO7, CREBBP, CREBZF, CRTC2, CSNK1D, CSNK1G2, CTC1, CTLA4, CXXC1, DCAF15, DCAF16, DCAF8, DDIT3, DDX17, DDX23, DDX39A, DDX56, DDX60L, DENND4B, DGKA, DGKD, DGKQ, DHRS3, DHX15, DHX30, DHX36, DHX38, DIP2A, DIS3L2, DMTF1, DNAJC11, DNM2, DNMT1, DNMT3A, DPH1, DPH7, DPP7, DTX3, DUS3L, DYNC1LI2, DYNLT1, ECHDC2, EDC4, EHBP1L1, EIF2AK2, EIF2B5, EIF4G1, EML2, EML3, EML4, ENTPD4, ENTPD6, ERCC3, ERCC5, EXOSC10, EXOSC2, EZH1, FAAP100, FAM111A, FAM13A, FAM193A, FAM193B, FAM76B, FANCA, FASTK, FBXO11, FBXO33, FBXO44, FBXW7, FCER1A, FCHO1, FCHSD1, FGD3, FHIP2B, FLYWCH1, FNBP4, FOSL2, FOXK1, FYB1, FYRD1, FZR1, GAK, GALNS, GALT, GBA2, GBP5, GCC2, GET4, GGA1, GGA3, GNLY, GOLGA8B, GON4L, GPATCH8, GPR174, GRAP2, GSTM1, GSTM2, GTPBP2, GZMB, HAPLN3, HAUS3, HBP1, HDAC10, HDAC7, HECTD1, HELZ2, HERC1, HERC6, HEXD, HGS, HIF1A, HIP1R, HNRNPH1, HSH2D, IFI44, IFIT1, IKBKB, IKZF3, IKZF5, IL11RA, IL6ST, ILF3, INF2, INPPL1, INTS1, IRF7, IRF9, ITGA5, ITSN2, JAK3, JMJD1C, JMJD6, KANSL1, KANSL2, KAT2B, KDM2A, KDM3A, KDM3B, KHNYN, KIAA0319L, KIF21B, KIF22, KMT2D, KPNB1, KRI1, LDB1, LIG1, LIMK2, LLGL2, LMBR1L, LMF2, LPCAT4, LPIN1, LRATD2, LRCH4, LRRC37B, LSG1, LTBP3, LTBP4, LUC7L, LUC7L3, LZTR1, MACF1, MAFK, MAN2A2, MAN2C1, MAP2K7, MAP3K1, MAP3K14, MAP7D1, MAPK8IP3, MARCHF6, MARK3, MAT2A, MAU2, MBD6, MCM3AP, MCM7, MED15, MED17, MED24, METRNL, METTL17, METTL3, MIB2, MICAL1, MIDN, MINK1, MMS19, MOGS, MOV10, MPHOSPH8, MPHOSPH9, MPPE1, MPRIP, MRPL38, MSL3, MSTO1, MTCH1, MUS81, MX1, MYBBP1A, MYLIP, MYO15B, MYO18A, MYO1F, MYO9B, NAA16, NADSYN1, NAXD, NBEAL2, NBPF1, NCOR2, NDST2, NECAP1, NEMF, NFKB2, NFKBIZ, NFRKB, NIPBL, NISCH, NLRC3, NLRC5, NLRP1, NOL11, NOL4L, NOL6, NOL8, NOP2, NOP56, NPEPPS, NPIPA1, NPIPB4, NPRL2, NR4A2, NSD2, NSMCE4A, NUMA1, NUP153, NXF1, OAS3, OASL, ODF2L, OFD1, OGA, OGT, ORMDL1, OSER1, P4HTM, PACS2, PAN2, PAN3, PARP12, PARP6, PARP9, PASK, PATL2, PCED1A, PCF11, PCNX3, PCSK7, PCYT1A, PDE4D, PDE4DIP, PER1, PGAP6, PGGHG, PHC3, PHF12, PHF21A, PHF3, PHYKPL, PIEZO1, PIGG, PIGH, PIK3CD, PIK3R1, PIK3R5, PILRB, PIM3, PIP4P1, PITPNM1, PKD1, PLA2G6, PLCB2, PLCD1, PLCG1, PLK3, PML, PNISR, PNKP, PNN, POLG, POLR3E, POLRMT, PPAN, PPARD, PPIF, PPIL2, PPM1K, PPP1R12A, PPP1R12C, PPP1R35, PPP6R2, PPWD1, PRDM2, PRKD2, PRMT7, PRP4K, PRPF38B, PRPF39, PRRC2C, PTCD3, QRICH1, R3HDM2, RABGGTA, RABGGTB, RALGDS, RASGRP2, RBBP6, RBM25, RBM26, RBM39, RBM5, RBM6, REC8, RERE, REV1, REXO1, RHOT2, RIOK3, RNF126, RNF149, RNF19A, RNF213, RNF216, RNF44, ROCK1, RORA, RPS4Y1, RSAD2, RSF1, RSRC2, RSRP1, RUSF1, S1PR5, SAFB2, SAMD9L, SBF1, SBNO2, SCAF4, SECISBP2, SELENOO, SERPINB9, SETD1B, SETD2, SETD5, SF1, SF3B1, SFI1, SFPQ, SFSWAP, SGSH, SGSM2, SGSM3, SH2B1, SH3BP2, SHFL, SIK1, SIN3B, SIRT7, SKIC3, SLC12A6, SLC12A7, SLC12A9, SLC20A1, SLC25A28, SLC25A36, SLC25A45, SLC39A13, SLC5A6, SLC7A6, SLC8B1, SLTM, SMAD3, SMARCC2, SMC4, SMCHD1, SMG1, SMG5, SNRNP70, SNRPA1, SP100, SP140L, SPEN, SPG11, SPG7, SPNS1, SPON2, SPPL2B, SPSB3, SPTBN1, SRCAP, SREBF1, SREK1, SRRM1, SRRM2, SRRT, SRSF11, SRSF2, SRSF6, SRSF7, ST6GALNAC6, STAT2, STAT4, STIM2, STX16, SUN1, SUPV3L1, SYMPK, SYTL1, TARBP1, TARDBP, TBC1D2B, TBC1D4, TBC1D9B, TBX21, TCERG1, TCF20, TCIRG1, TCOF1, TECPR1, TELO2, TIA1, TIAM1, TIPARP, TLK2, TMC6, TMC8, TMEM131L, TMEM175, TMEM259, TMEM63A, TMEM94, TMUB2, TNFAIP3, TNFRSF10B, TNFRSF25, TNK2, TPCN1, TPP2, TPR, TRABD, TRAF1, TRAPPC14, TRIB2, TRIM13, TRIM22, TRIM25, TRMT1, TRMT2A, TRMU, TSC2, TSPAN32, TUBGCP6, TUT1, TUT4, TXK, TYK2, TYMP, UBA7, UBAP2L, UBR5, UBXN4, UCKL1, UHRF2, ULK3, UPF1, USF1, USP11, USP15, USP16, USP19, USP20, USP24, USP34, USP36, UTRN, VAMP1, VILL, VPS13C, VPS16, VPS39, VPS8, WDR59, WDR74, WHAMM, XAB2, XAF1, YJU2B, YLPM1, ZAP70, ZBED5, ZBP1, ZBTB17, ZC3H12A, ZC3H12D, ZC3H18, ZCCHC2, ZDHHC8, ZEB2, ZFYVE27, ZMIZ2, ZMYM2, ZNF276, ZNF316, ZNF394, ZNF414, ZNF598, ZNF638, ZNF76, ZNFX1, ZRANB2, ZSWIM8, ZZEF1

Column: pone.0141171.s004.xls-Genes_UP_mRNA-Unnamed_3
Genes (577): AAK1, ABCA2, ABCA7, ABCD4, ABCF3, ACADVL, ACAP1, ACAP3, ACIN1, ACTN1, AFF1, AHCTF1, AKAP8, AKAP8L, ANAPC2, ANKLE2, ANKMY1, ANKRD12, ANKRD13D, ANKRD49, ANKZF1, ANO9, AP1G1, AP1G2, AP5Z1, APPL2, ARFGAP1, ARGLU1, ARHGEF1, ARHGEF18, ARHGEF7, ARID4B, ARID5A, ARIH1, ARK2N, ARL16, ARMH1, ARRDC2, ASXL1, ATG16L1, ATG16L2, ATG4D, ATM, ATOSA, ATP13A1, ATP8A1, ATXN7, BBS2, BCL11B, BCL3, BIRC3, BLTP1, BMAL1, BPTF, BRD1, BTN2A1, BTN3A1, C11orf21, C1orf52, CACTIN, CAMTA2, CAPN10, CARMIL2, CARS1, CARS2, CASP8, CC2D1B, CCAR1, CCDC159, CCDC82, CCDC88B, CCDC88C, CCNL1, CCNL2, CCNT1, CCNT2, CCR7, CD84, CD8B2, CDC16, CDC42SE1, CDK10, CDK11A, CDK12, CDK16, CDK5RAP1, CDK5RAP3, CELF1, CEMIP2, CENPT, CHD1, CHD2, CHD3, CHERP, CHKB, CLASRP, CLCN7, CLEC2D, CLK1, CLK3, CLK4, CMTR1, CNTRL, COG1, COL6A2, CORO7, CREBZF, CRYBG1, CSNK1D, CSNK1G2, CTC1, CXXC1, DCAF15, DCAF16, DCAF8, DDX17, DDX42, DDX56, DDX60, DDX60L, DEFA3, DENND4B, DGKA, DGKD, DGKQ, DHRS3, DHX15, DHX30, DHX36, DHX38, DIP2A, DIS3L2, DMTF1, DNMT1, DNMT3A, DPH1, DPH7, DPP7, DTX3, DUS3L, DYNC1LI2, DYNLT1, ECHDC2, EDC4, EIF2B5, ELANE, ELK4, EML2, EML3, EML4, ENTPD4, ENTPD6, ERCC3, ERCC5, ERCC6L2, EXOSC10, EXOSC2, EZH1, FAM111A, FAM13A, FAM193B, FAM76B, FANCA, FASTK, FBXO11, FBXO32, FBXO44, FCHO1, FCHSD1, FHIP1B, FHIP2B, FLYWCH1, FNBP4, FOXK1, FRYL, FYRD1, GALNS, GALT, GET4, GGA1, GGA3, GOLGA8B, GON4L, GRAP2, GSTM2, GTF3C2, GTPBP2, HBA1, HBA2, HBB, HDAC10, HDAC7, HECTD1, HEMK1, HERC1, HERC4, HEXD, HGS, HIF1A, HIP1R, HLA-B, HLA-C, HLA-DRA, HNRNPH1, HSBP1L1, HSH2D, IFI27, IFI44, IFI44L, IKBKB, IKZF3, IKZF5, IL11RA, IL6ST, INF2, INPPL1, INTS1, INTS11, IRF9, ITFG2, ITK, JAK3, JMJD1C, KAT2B, KDM2A, KDM3A, KDM3B, KIAA0319L, KLHDC2, KMT2D, KRI1, LEF1, LIMK2, LINS1, LLGL2, LMBR1L, LMF2, LPCAT4, LPIN1, LRATD2, LRCH4, LRRC37B, LSG1, LTBP3, LTBP4, LUC7L, LUC7L3, LZTR1, MACF1, MAFK, MAN2A2, MAN2C1, MAPK8IP3, MARCHF6, MARK3, MAT2A, MAU2, MBD6, MCM3AP, MED17, METTL17, METTL3, MFGE8, MIB2, MICAL1, MINK1, MLXIP, MMS19, MOGS, MOV10, MPHOSPH8, MPHOSPH9, MRPL38, MSTO1, MTCH1, MUS81, MUTYH, MYB, MYBBP1A, MYLIP, MYO15B, MYO9B, N4BP2L2, NAA16, NADSYN1, NAT9, NAXD, NBEAL2, NBPF1, NDST2, NECAP1, NEMF, NFKB2, NFKBIZ, NGDN, NISCH, NLRC3, NLRC5, NLRP1, NOL11, NOL4L, NOL6, NOL8, NOP2, NOP56, NPDC1, NPEPPS, NPIPA1, NPIPB4, NPRL2, NSMCE4A, NSUN2, NUMA1, NUP153, NUP160, NXF1, ODF2L, OFD1, OGA, OGT, ORMDL1, OSM, OXNAD1, P4HTM, PACS2, PAN2, PAN3, PARP12, PARP6, PATL2, PAXX, PCED1A, PCED1B, PCNX3, PCSK7, PDE3B, PDE4D, PDE4DIP, PER1, PGGHG, PHF12, PHYKPL, PIGG, PIGH, PIK3CD, PIK3IP1, PIK3R5, PILRB, PIP4P1, PITRM1, PKD1, PLA2G6, PLCB2, PLCD1, PLCG1, PLK3, PNISR, PNKP, PNN, POLG, POLR3E, POLRMT, PPAN, PPARD, PPIL2, PPP1R12C, PPP1R35, PPP6R2, PPWD1, PRMT7, PRP4K, PRPF38B, PRPF39, PRRC2C, PSTPIP1, PTAR1, PTCD3, PTOV1, QRICH1, QTRT1, R3HDM2, RABGGTA, RABGGTB, RAF1, RALGDS, RASA2, RASGRP2, RBM25, RBM26, RBM39, RBM5, RBM6, REC8, RERE, REV1, REXO1, RFNG, RHOT2, RNF111, RNF166, RNF19A, RNF216, RNF44, ROCK1, RORA, RPS4Y1, RSRC2, RSRP1, RUSF1, SACM1L, SAFB2, SATB1, SBNO2, SC5D, SCML4, SDR39U1, SECISBP2, SELENOO, SEMA4D, SERINC5, SERPINB9, SESN1, SESN3, SETD1B, SETD5, SF3B1, SFI1, SFSWAP, SGSH, SGSM2, SGSM3, SH2B1, SH2D3A, SIGIRR, SIN3B, SIRT7, SKIC3, SLC12A6, SLC12A7, SLC20A1, SLC25A28, SLC25A36, SLC25A37, SLC25A45, SLC39A13, SLC75A1, SLC7A6, SLC7A6OS, SLC8B1, SMARCC2, SMG1, SMG5, SNRNP70, SOCS1, SOCS2, SP140L, SPEN, SPG11, SPG7, SPPL2B, SPSB3, SREBF1, SREK1, SRRM2, SRRT, SRSF11, SRSF2, SRSF6, STAT2, STAT4, STIM2, STMN3, STRADB, STX16, SUN1, SUPT7L, SUPV3L1, SYTL1, TAF1D, TAPT1, TARBP1, TARDBP, TBC1D10C, TBC1D2B, TBC1D4, TCERG1, TCIRG1, TCOF1, TECPR1, TELO2, TIA1, TMC6, TMC8, TMEM131L, TMEM156, TMEM175, TMEM259, TMEM63A, TMEM94, TMX3, TNFRSF10B, TNFRSF25, TNFSF8, TNK2, TPCN1, TPP2, TPR, TRABD, TRABD2A, TRAF1, TRAF3IP3, TRAK2, TRAPPC14, TRIM13, TRIM22, TRIM25, TRMT1, TRMT2A, TRMU, TSC2, TSPAN32, TTC32, TUBGCP6, TUG1, TUT1, TUT4, TXK, TYK2, UBA7, UBAP2L, UBR5, UCKL1, UGCG, UHRF2, ULK3, USF1, USP11, USP15, USP19, USP20, USP21, USP24, USP34, VAMP1, VILL, VPS13C, VPS16, VPS8, WDR59, WDR6, WDR74, WHAMM, XAF1, YJU2B, ZAP70, ZBED5, ZBP1, ZBTB17, ZC3H11A, ZC3H12A, ZC3H12D, ZC3H18, ZCCHC2, ZDHHC8, ZFP36L2, ZFP62, ZFYVE27, ZMIZ2, ZMYM2, ZNF276, ZNF316, ZNF548, ZNF638, ZNF655, ZNF76, ZRANB2, ZSCAN18

Column: pone.0141171.s004.xls-Genes_UP_mRNA-Unnamed_4
Genes (1253): AAGAB, AAMP, AARS1, ABCF2, ABHD17A, ABI3, ABRACL, ACAA2, ACADM, ACAT1, ACOT8, ACP5, ACSL5, ACSS1, ACTN4, ACTR2, ACTR3, ADA, ADA2, ADAM10, ADAP1, ADGRG1, ADISSP, ADTRP, AGFG1, AGK, AGTRAP, AHCY, AHCYL1, AHSA1, AIDA, AIFM1, AK2, AKR1A1, AKR7A2, ALDH18A1, ALDH9A1, ALDOA, ALG1, ALG5, ALG8, ALOX5AP, ANAPC11, ANAPC16, ANP32A, ANTKMT, ANXA2, ANXA4, ANXA5, ANXA6, AOAH, AP1S1, AP1S2, AP2A1, AP2B1, AP2M1, AP2S1, APEH, APMAP, APOBEC3C, APOBEC3G, APOL1, ARF3, ARFRP1, ARL1, ARL2, ARL5A, ARL6IP5, ARL6IP6, ARLN, ARMC6, ARPC1B, ARPC2, ARPC3, ARPC4, ARPC5, ASAH1, ASCC1, ASH2L, ATG3, ATOX1, ATP13A3, ATP1B3, ATP2B4, ATP5F1A, ATP5F1C, ATP5F1D, ATP5F1E, ATP5MC1, ATP5MC2, ATP5MC3, ATP5ME, ATP5MF, ATP5MK, ATP5PB, ATP5PD, ATP5PF, ATP6AP2, ATP6V0B, ATP6V0D1, ATP6V0E1, ATP6V0E2, ATP6V1D, ATP6V1F, ATPAF1, AURKAIP1, AZI2, AZU1, B3GALT6, BACC1, BAG1, BANF1, BATF, BCL2A1, BCL2L1, BCL2L12, BCL2L13, BID, BLCAP, BLOC1S1, BLVRA, BOLA3, BORCS7, BRI3, BRK1, BSG, BST2, BTN3A2, BZW2, C12orf75, C12orf76, C14orf119, C19orf12, C19orf25, C1orf162, C22orf39, CACYBP, CALCOCO2, CALHM6, CALM3, CALR, CANX, CAP1, CAPG, CAPN1, CAPNS1, CAPZA1, CAPZB, CARD16, CARHSP1, CASP1, CASP4, CASP6, CAT, CBFB, CBR1, CBX1, CCDC107, CCDC167, CCDC32, CCDC85B, CCDC90B, CCDC97, CCT3, CCT5, CCT6A, CCT7, CD164, CD244, CD27, CD320, CD38, CD3D, CD3E, CD3G, CD48, CD52, CD53, CD63, CD68, CD74, CD79B, CD81, CD82, CD8A, CD8B, CD8B2, CDC26, CDC42EP3, CDK2AP1, CDK2AP2, CDK4, CDKN1C, CERS2, CERS4, CFAP298, CFD, CFDP1, CFL1, CFP, CHCHD1, CHCHD10, CHCHD2, CHCHD3, CHI3L2, CHID1, CHMP2A, CHMP4A, CHMP5, CHP1, CHST12, CHST2, CHTF8, CIAO2A, CINP, CISH, CITED4, CKLF, CKS1B, CKS2, CLIC3, CLN6, CLNS1A, CLPP, CLPTM1L, CMC1, CMC2, CMPK2, CMSS1, CMTM3, CMTM6, CNDP2, CNIH1, CNN2, CNPY2, CNPY3, COA3, COA4, COA6, COA8, COG4, COMMD3, COMMD3-BMI1, COMMD4, COMMD8, COMT, COPA, COPB2, COPE, COPS6, COPS9, CORO1A, COTL1, COX14, COX16, COX5A, COX6A1, COX6B1, COX7A2L, COX8A, CPNE3, CPSF3, CREB3, CREBL2, CRELD2, CRLS1, CSF1R, CSK, CSRP1, CST3, CST7, CSTB, CTNNBL1, CTSC, CTSD, CTSG, CTSH, CTSS, CTSW, CTSZ, CUEDC2, CUX1, CX3CR1, CXXC5, CYB561A3, CYB5A, CYB5B, CYB5R4, CYBA, CYC1, CYRIB, DACT1, DAD1, DARS1, DBI, DBNL, DCAF11, DCAF13, DCK, DCPS, DCTN2, DCTPP1, DDB1, DDOST, DDT, DDX60, DECR1, DEFA3, DEFA4, DEMA1, DENR, DERA, DEXI, DHFR, DHRS4, DHRS7, DIAPH1, DMAC1, DNAJB11, DNAJC1, DNAJC10, DNASE2, DNPH1, DOK2, DPM2, DPM3, DPP3, DPP4, DPY30, DRAP1, DSTN, DTX3L, DTYMK, DUSP1, DUSP23, DUT, DYNC1I2, DYNLL1, DYNLRB1, EAF2, EBNA1BP2, EBPL, ECH1, ECHDC1, ECHS1, ECI1, ECI2, EFCAB14, EFHD2, EFR3A, EFTUD2, EIF2AK2, EIF2S1, EIF2S2, EIF2S3, EIF3I, EIF3J, EIF4EBP2, ELANE, ELAVL1, ELF4, ELOB, ELOF1, ELP5, ELP6, EMC4, ENO1, ENO3, ENY2, EPRS1, EPSTI1, ERAP1, ERAP2, ERGIC1, ERGIC2, ERP44, ESYT1, ETFA, ETFB, EVI2B, EXOC5, EXOSC1, EXOSC5, FABP5, FAM110A, FAM162A, FAM174C, FAM89B, FARSA, FARSB, FBXO6, FCER1G, FCF1, FCGR3A, FCGR3B, FCN1, FCRL3, FCRL6, FDPS, FERMT3, FGFBP2, FGFR1OP2, FGL2, FGR, FH, FIBP, FKBP11, FKBP1A, FKBP2, FKBP3, FKBP5, FLI1, FOS, G6PC3, GABARAP, GABARAPL2, GALM, GALNT2, GAPDH, GART, GATD3, GBP1, GBP4, GDI2, GEMIN7, GET3, GFER, GGCT, GHITM, GIMAP1, GIMAP2, GIMAP4, GIMAP6, GLIPR1, GLIPR2, GLRX, GLRX3, GLYR1, GMPR2, GNAI2, GNB2, GNG2, GNG5, GNLY, GNPDA1, GNPTAB, GNS, GOT2, GPI, GPR160, GPR171, GPX1, GPX7, GRHPR, GRK6, GRN, GSK3A, GSR, GSTM1, GSTO1, GSTP1, GTF3C6, GZMA, GZMB, GZMH, GZMK, H1-2, H2AC25, H2BC12, H3-3A, HACD4, HADH, HADHB, HAUS1, HBG2, HCK, HCLS1, HCST, HDAC2, HDDC2, HDDC3, HDGF, HDHD2, HDHD5, HELZ2, HENMT1, HERC5, HEXB, HIGD1A, HIGD2A, HIKESHI, HINT2, HLA-C, HLA-DQA1, HLA-DRB1, HLA-DRB5, HM13, HMGA1, HMGN4, HMOX1, HMOX2, HNRNPA2B1, HNRNPR, HOPX, HPF1, HPRT1, HPS3, HSD17B12, HSD17B4, HSP90B1, HSPA8, HSPB1, HSPBP1, HSPD1, HTATIP2, HTATSF1, HVCN1, IARS2, IBTK, ICAM2, ICMT, IDH2, IER3IP1, IFI27, IFI30, IFI35, IFI44L, IFI6, IFIT1, IFIT3, IFITM1, IFITM2, IFITM3, IFNGR2, IGLL5, IL10RB, IL2RA, IL2RB, IL2RG, ILK, IMMP1L, IMPDH2, ING4, IQGAP1, IRF2, IRF7, IRF8, ISG15, ISG20, ISOC2, ISY1, ITGAM, ITGB1BP1, ITGB2, ITGB7, ITM2A, ITM2C, ITPA, JCHAIN, JPT1, KARS1, KDELR1, KDELR2, KIAA0040, KIAA0930, KIAA2013, KLF10, KLF6, KLHDC3, KLRD1, KLRF1, KLRG1, KLRK1, KRCC1, KRTCAP2, LAG3, LAMP2, LAMP3, LAMTOR1, LAMTOR2, LAP3, LASP1, LBH, LBHD1, LBR, LGALS1, LGALS3, LGALS3BP, LGALS9, LIMS1, LIPA, LMAN1, LMAN2, LMO4, LPAR6, LPCAT1, LPXN, LRP10, LSM10, LSM12, LSM4, LSM5, LSM6, LTA4H, LY6E, LYN, LYPLA1, LYPLA2, LYRM1, LYZ, M6PR, MACROH2A1, MAD1L1, MAGOHB, MAN1A1, MAP2K1, MAPK1, MAPKAPK3, MAT2B, MATK, MCM3, MCM4, MCM5, MCTS1, MDFIC, MDH1, ME2, MEA1, METTL5, MFSD1, MGAT1, MGMT, MGST3, MICOS10, MICOS13, MIF, MLEC, MPDU1, MPG, MPO, MPV17, MRPL11, MRPL12, MRPL14, MRPL15, MRPL18, MRPL23, MRPL24, MRPL28, MRPL34, MRPL36, MRPL37, MRPL48, MRPL51, MRPL52, MRPS11, MRPS12, MRPS15, MRPS18C, MRPS26, MRPS31, MRPS33, MRPS34, MRPS6, MS4A7, MSN, MSRB1, MT1F, MT2A, MTCH2, MTHFD1, MTHFS, MTLN, MTPN, MX1, MYC, MYCBP, MYD88, MYDGF, MYG1, MYL12A, MYL12B, MYL6, MYL6B, MZB1, NAA38, NABP2, NADK, NAPRT, NASP, NAXE, NBR1, NCAPD2, NCKAP1L, NDFIP1, NDUFA1, NDUFA11, NDUFA12, NDUFA13, NDUFA2, NDUFA7, NDUFA8, NDUFAB1, NDUFAF2, NDUFAF3, NDUFAF8, NDUFB1, NDUFB10, NDUFB2, NDUFB3, NDUFB5, NDUFB6, NDUFB7, NDUFC2, NDUFS6, NDUFS7, NEDD8, NEK7, NELFB, NHEJ1, NHERF1, NHP2, NICOL1, NIPSNAP1, NIT2, NKG7, NME1, NME1-NME2, NME2, NMI, NMRAL1, NNT, NOP10, NPC2, NPDC1, NPTN, NQO2, NSA2, NSFL1C, NSMCE1, NT5C3A, NT5DC1, NTPCR, NUCB1, NUCB2, NUDT1, NUDT2, NUDT22, NUDT5, NUTF2, OAS1, OAS2, OAS3, OASL, OAZ1, OAZ2, OCEL1, OGDH, OMA1, ORMDL2, OST4, OSTC, OSTF1, OSTM1, OXCT1, P2RX5, P4HB, PA2G4, PAFAH1B3, PAICS, PAK2, PAPSS1, PARK7, PARP1, PARP4, PARP9, PARVB, PCID2, PCK2, PCMT1, PCMTD1, PCNA, PDAP1, PDCD10, PDCD2, PDCD5, PDCD6, PDE6D, PDHA1, PDIA4, PDIA6, PDLIM1, PDLIM2, PDS5A, PDXK, PEA15, PEF1, PFN1, PGAM1, PGAM5, PGD, PGLS, PHB1, PHPT1, PIGK, PIGP, PIGY, PIK3AP1, PIM1, PIP4K2A, PITPNA, PKM, PLAAT4, PLAC8, PLEK, PLEKHJ1, PLGRKT, PLPBP, PLPP5, PLSCR1, PMAIP1, PMVK, PNKD, PNP, POC1B, POLD4, POLR2E, POLR2F, POLR2G, POLR2L, PPA1, PPA2, PPIA, PPIB, PPID, PPIE, PPM1G, PPP1CA, PPP1R14B, PPP2CB, PPP2R5D, PPP4C, PPT1, PRCP, PRDM1, PRDX1, PRDX3, PRDX4, PRDX5, PREB, PRELID1, PRF1, PRKACA, PRKACB, PRKAG1, PRMT1, PRMT2, PRMT5, PRPS2, PRPSAP1, PRR13, PRR5, PRR5L, PRSS23, PRTN3, PRUNE1, PSAP, PSENEN, PSMA2, PSMA4, PSMA5, PSMA6, PSMA7, PSMB1, PSMB10, PSMB6, PSMC4, PSMC5, PSMD1, PSMD13, PSMD14, PSMD2, PSMD4, PSMD8, PSMD9, PSME1, PSME2, PSMF1, PSMG1, PTEN, PTGER2, PTMS, PTP4A2, PTPA, PTPN18, PTPN9, PTPRCAP, PTTG1, PYCARD, PYCR2, QDPR, QSOX1, RAB10, RAB11A, RAB27A, RAB29, RAB37, RAB5B, RAB5IF, RAC2, RALB, RALBP1, RB1, RBBP7, RBCK1, RBIS, RBX1, RCC1, RDH11, RECQL, REEP5, RER1, RFC4, RFXANK, RGS19, RGS3, RHOA, RHOB, RHOC, RHOT1, RIGI, RINL, RNASEH2B, RNASEH2C, RNASEK, RNF130, RNF167, RNF181, RNF187, RNPEP, ROMO1, RPA1, RPA2, RPA3, RPL26L1, RPN1, RPN2, RPP25L, RPS27L, RPS6KA1, RPUSD3, RRAGC, RRAS, RRM2, RSAD2, RTCB, RTF2, RTL8C, RTN3, RUVBL1, RUVBL2, S100A10, S100A11, S100A4, S100A6, S100A8, S100A9, S100B, SAE1, SAMD3, SAMD9, SAMD9L, SAMHD1, SAMM50, SCOC, SCP2, SDF2L1, SDHAF3, SDHC, SDHD, SEC11A, SEC11C, SEC13, SEC23B, SEC61A1, SEC61B, SEC61G, SEL1L3, SELENOF, SELENOH, SELENOS, SELL, SELPLG, SEM1, SEPTIN2, SEPTIN7, SERF2, SERPINA1, SERPINB1, SETD3, SF3A3, SFT2D1, SH2D1A, SH2D3C, SH3BGRL, SH3BGRL3, SH3BP5, SHISA5, SHMT2, SIGMAR1, SIL1, SIRPG, SIRT2, SIT1, SKA2, SKIC8, SLA2, SLAMF6, SLAMF7, SLC25A11, SLC25A20, SLC25A5, SLC35A4, SLC35B2, SLC38A10, SLC39A1, SLC39A3, SLC39A8, SLC40A1, SLC46A3, SLC50A1, SLC66A3, SLC71A2, SLX9, SMIM11, SMIM20, SMIM29, SMIM30, SMS, SNAP23, SNAP29, SNAPIN, SND1, SNF8, SNRNP25, SNRPD2, SNRPD3, SNX1, SNX15, SNX17, SNX3, SNX32, SOAT1, SOCS2, SP140, SPATS2L, SPCS1, SPCS2, SPG21, SPI1, SPN, SPON2, SPRYD3, SQOR, SRF, SRI, SRM, SRP9, SSBP1, SSNA1, SSR1, SSR3, SSRP1, ST6GAL1, STARD3NL, STAT1, STIP1, STK16, STK26, STK40, STMN1, STOM, STOML2, STRADB, STT3A, STX11, STX8, SUB1, SUCLG1, SUGT1, SUPT4H1, SYNGR2, TADA3, TAF12, TALDO1, TAPBPL, TARS1, TAX1BP3, TBC1D1, TBC1D10B, TBCA, TCEA1, TCEAL8, TCL1A, TESC, TEX264, TFDP1, THOC3, THOC6, THOC7, TIGIT, TIMM13, TIMM8B, TIMMDC1, TLN1, TM7SF3, TM9SF2, TMBIM4, TMBIM6, TMCO1, TMED2, TMED3, TMED9, TMEM101, TMEM106C, TMEM126B, TMEM141, TMEM147, TMEM14C, TMEM160, TMEM179B, TMEM205, TMEM208, TMEM218, TMEM230, TMEM250, TMEM256, TMEM258, TMEM35B, TMEM59, TMEM69, TMOD3, TMSB10, TMX1, TNFRSF1B, TNFSF10, TOMM5, TOMM6, TOP2B, TOR1A, TOR2A, TOR3A, TPD52, TPD52L2, TPM3, TPP1, TPST2, TRADD, TRAFD1, TRAPPC1, TRAPPC3, TRAPPC5, TREX1, TRIM14, TRIM69, TRMT112, TRPV2, TSC22D4, TSEN15, TSLIG1, TSPAN17, TSPAN3, TSPAN31, TTC1, TTC38, TUBA1B, TWF2, TXN, TXN2, TXNDC12, TXNDC15, TXNDC17, TXNDC5, TXNL1, TXNL4A, TYMP, TYROBP, UBE2A, UBE2E1, UBE2J1, UBE2L3, UBE2L6, UBE2V1, UBE2V2, UBL5, UBL7, UBR7, UCHL3, UCHL5, UCP2, UFD1, UGP2, UNC45A, UNC93B1, UQCC2, UQCR10, UQCR11, UQCRC1, UQCRC2, UQCRH, UQCRQ, USB1, USO1, USP18, VAMP5, VAMP8, VASP, VAT1, VDAC1, VIM, VKORC1, VMP1, VNN2, VPS26C, VPS35, VPS35L, VPS36, VPS72, VSIR, VTI1B, WARS1, WASHC3, WBP1L, WDR1, WDR77, WDR83OS, WRNIP1, XBP1, XRCC5, XTBD1, YIF1A, YIF1B, YIPF1, YWHAH, YWHAQ, ZCRB1, ZDHHC2, ZMAT5, ZNF524, ZNF585A, ZNF787, ZNHIT1, ZYX
